Paper: PMC11040505
Gene lists read by software from the paper's tables and supplementary files (Rummagene). Names were converted to human gene symbols, whatever the organism studied; row order is not kept.

Column: JCB_202306150_TableS1.xlsx-Sheet1-Supplemental_Table_S1_Nrf1_binding_locations_derived_from_ENCODE_project_database_Identifier_ENCSR245QUM
Genes (10): CTSD VPS18 ATG4A ATP6V1A GABARAPL2 GABARAPL1 VPS37A ATP6V0A2 PRKAB2 WIPI2
